Gene lists read by software from the paper's tables and supplementary files (Rummagene). Names were converted to human gene symbols, whatever the organism studied; row order is not kept.

Genes (2341): NKAIN4 DAAM2 MXRA7 CCDC85C TCF20 TAFA5 TFR2 SCARA5 MARVELD1 DLG4 TMED3 OLFM1 NEFM SLC15A4 CES1 IGSF9 WWC1 QPRT PPFIBP1 GDPD5 CDC42EP4 MICALL2 PAPPA MXRA8 LAP3 FAM13A EID3 DHX30 PCDH17 ACSL1 SPTLC3 LRRN4CL CAMK2B CHPF2 OSR2 TRIM2 AGPAT5 VASN WNK1 SLITRK5 NPPC ABCC1 NKX1-2 LRRN3 SIX2 CYP3A5 POU3F3 FRK TMEM266 EHMT2 RBPJ PAM NEK9 CD81 POU2F1 GAD1 KLF5 SUCLG2 P4HA3 ENDOV DNAJC1 NRN1 ATXN10 LIG1 MGMT IL6R ELOVL1 CA8 PURG PCDHA6 COL1A2 FAH MARCHF4 PAPLN SMPD3 ETS1 ARX SEC24D RGS16 MATN3 TXNDC11 KTN1 BASP1 SYT7 MARK3 RCOR2 GJD2 VAV2 SIAH3 RAPGEF6 JHY SH3D19 TAC1 CLASP2 ACKR2 MSX1 S100A1 CCND3 SNAP91 TM4SF1 HOXD8 SIL1 HRAS COLGALT2 SH2D4A SLC14A1 BRSK2 SLC12A4 LGALS8 CRTAC1 GPR12 MT1X OSMR MAGI3 SIX1 CHN1 LAMA1 PAICS TGFB1I1 SGIP1 LINGO1 AOPEP SAMD12 ZHX3 TBX4 NTN1 SASH1 SLC35F2 ZIC2 FAM20C MYO1E CLIC1 ITGBL1 YPEL2 GLDC SMTN BAIAP3 MAOA BAHD1 TBC1D2B ECRG4 EMP2 NCS1 COL5A2 BEND4 FADS2 FGF7 DELE1 GAB1 PLEKHG4 RASAL2 ARHGEF7 RAP1GAP2 CYYR1 WNT4 WASF2 CECR2 PRKACB CHAT METTL9 H2AC25 ACVR1B FBH1 SLITRK3 IBTK FAP TTLL1 IGSF21 MT2A DUSP8 PTGFR DTX4 PYCARD SNX9 CASP4 CACFD1 IGSF3 EPS15 SPAG6 S100B NR2E1 MAPK4 SLC38A2 INPPL1 DNMBP SLIT1 PROS1 PLIN1 TESMIN ZNF793 TFPI ATOH8 TOP2A QNG1 OSBPL9 HPCAL4 ZIK1 NDRG4 LPIN3 SNAI2 GSTT2B CBFA2T3 PKP1 MFAP3L ANXA4 MPPED1 MSI1 FYN CAMK2A ITPR1 CHI3L2 MRS2 SCAND3 ABLIM1 ALDH5A1 LGMN SEC61A1 PCOLCE2 TENT5B GALNT14 ANXA7 NKAPL PNMA8A TRPS1 LITAF ANG P4HA2 GPNMB CACNB3 HDAC2 CDC42EP1 NECTIN1 SLC16A4 GRM3 LMNB2 ARL6IP1 NGFR PER1 ABLIM3 CHST8 GLIS1 CALM1 CCDC88A PLEC RNF13 STAC2 TRIP10 PATZ1 MAN1A1 BICD1 EN1 PLEKHH1 RDH13 DCLK2 GRM2 ANO6 HTATIP2 STING1 IQGAP1 MDK GDF5 RHPN2 IGFBP3 IQGAP2 TRAM2 ITGAV FOXO6 C17orf107 CBX8 LMO7 TBC1D22A THADA PROCR CDKN2C OAT FYB1 MMP23B STK17A NPTX1 NEUROG2 KLHL7 PLCD3 ADPGK SLPI SPPL2A DGKA PCDHAC2 SHC1 COL11A1 VILL APOL2 MANBA ARHGAP29 LMX1A PDE9A FGF2 CDKL1 KAT6A SLC1A2 PDIA5 IQSEC1 DPT SLK EPHA2 IFNGR2 KIAA0040 NT5E CFAP65 DZIP1L BSN ANPEP HEXB ARHGAP22 SEMA3D COX7A1 CTNNB1 ITM2B DRAXIN CYP4F22 MYH9 FOXO1 GATA3 SMIM3 PTPRN PTPDC1 MSRB3 ESYT2 CYB5R2 KANK1 APBA1 TUT7 NOS1AP ADAM12 GARNL3 PRPH2 DOT1L VSTM4 AMOTL1 KIAA1549L LMNA KIF13B F13A1 PLEKHO2 WNT7A TTYH3 EIPR1 APBA2 ADCY5 MYCN CELSR1 TNIK ST7 THBS1 ALS2CL LRIG3 ZNF827 LHX2 LRRN2 HOXB4 FRMD4B LRRFIP2 SYN2 DHX36 PDXDC1 MYL9 NPTX2 CHRAC1 SLC44A1 ID4 FZD2 SLC8B1 VWCE CD164 STOX2 SYNPO HLTF FAM117B HOXC6 CHAD VIPR2 TMCO4 PTGR1 BTD SEMA4G PARVA ARHGAP18 ESPNL FOXJ1 MAMDC2 SNX27 FAM124A VSTM2A OPTN HOOK1 RCN3 NUDT11 TOP2B CAPN10 PPP1R13L KCNC2 IGDCC3 GEM CRTC1 NGEF NHLH1 SLC16A7 CHID1 CYBRD1 B4GALT1 TNFAIP6 CSTPP1 PICALM DCK KCNK6 TTPAL DNAI1 CRMP1 NRXN2 NLRC5 C1QL4 TMEM151A ISLR NTN4 EML3 GDAP1L1 SRGN KCNMB4 TIMP4 TACC2 NEK11 FMO2 CCDC184 DOCK8 CBFA2T2 SKA2 TRIM33 SESN1 ARRB1 SLC47A1 MTF2 RRAGD PLOD1 JUP HM13 FHOD1 SALL1 RHBDF2 WNT9A FAM180A CDKN2A TPM4 SWAP70 SLMAP PSMB8 RNASEL TRIM9 CXADR IL1RAP FLNC MTMR7 TTC9B SLC30A10 MMP14 VMP1 SMIM5 ZFHX4 B4GALT4 PXK LLGL1 CCDC34 NUMB TLR6 IKZF2 PML LIMA1 NFIX GLB1 SLC36A4 TUB PROSER2 SIRPA IL17RD DAPK2 ANTXR2 UNC119 INF2 FBXO9 GRIK5 UNC5A TRIM13 CADM3 HADHB ACVR2A PODXL DAB2IP AP1B1 RHOU LAMA5 NFATC2 SEMA6C HOXA2 AP2A2 ZNRF3 PCP4 PLAUR PPARA NLRP2 PCYT1A HRH3 ICAM2 DOP1B SYT13 FUT8 C1QTNF3 CASKIN1 C1RL CDC7 CTSZ BRF1 CHRDL2 BCL11B COL6A3 HCLS1 TXLNA BMP4 RNF144A VCAN TRAF4 SSBP3 RNF213 PLAC9 SLC29A4 KIF21A LDHA KDM3A IFITM1 CYB5R3 JAKMIP2 SVEP1 PLA2R1 SNX30 GSTO1 PAX3 NR3C1 KDELR3 XKR6 ACSF2 KAT7 LRRC8B SYNC SLC25A22 HSPB7 SVOP MLLT3 HEBP2 CCDC150 LRP2 CDS1 AHNAK2 SLC43A3 PALM TENT4B PRKAG2 MMP3 HRCT1 MAP3K6 PTPN3 ABAT ISM1 RNF144B HUNK PLOD2 ADGRL1 RAPH1 SAR1A FCGRT GBP2 ZBTB18 MME PHLPP1 HES6 ADAMTS5 GNAL INPP5F SEMA5B PTCH1 SEMA4C LGI2 NFIC SUSD5 TTC6 CTSK SALL4 SLCO5A1 KCNJ6 TCIRG1 TLE2 ATP10D KDM6B CADM1 TMEM140 CD44 QSOX1 TMED10 SEPTIN11 SQLE SEMA6A TEX264 SLC6A15 CHST3 TMTC4 UACA HS1BP3 PPM1K PDE1B SIM1 EN2 SOBP KIAA1614 PLSCR4 CDH22 PRSS23 CORO7 LAPTM4B GAD2 CARHSP1 ACADS CLEC11A CCN2 ELOVL3 CP NIPSNAP1 LRRC15 KIF17 UBR4 EBF4 SETD7 TH PARP3 TANGO2 SPATA13 RILPL2 C5AR2 TUBB2B ARVCF PPP3CA LCTL ABI1 SBNO2 SLC9A1 PTMA FBXO4 PAX7 ZBTB7A RGMB TTBK1 PIEZO1 DIXDC1 TMEFF2 TES ITGA9 TCERG1 PPM1E RNF122 DLL1 TNFRSF19 SMARCB1 PLA2G2A PAX6 CACNA1B ZSWIM5 POU3F1 KCNH2 FOXB1 STAT3 PABPC1 PSD2 TGFB1 KLF15 ACSL6 PCDHGC3 RTKN GGTA1 PRRX2 THBS3 SINHCAF KCNK12 CTDSP2 PLEKHO1 FLII PHETA2 TRAK2 ZNF532 HIC2 LAMP3 SNX33 CRB2 PPP2R2D ATG16L2 XPOT YPEL5 RAPGEF3 SLC41A1 CEP15 HDLBP SCYL2 MBNL1 LAMB1 SDC2 ADARB1 COL9A2 NUAK2 XYLT1 NADK LRP2BP TVP23A ENG DNAJC6 FABP4 CD82 FBLN7 IL36R IGF2R MAP3K1 DRC11 CHSY1 PFN2 SNAP23 LGALS1 SAMD14 LYPD1 R3HDML ASPNAT OTP C3 CD248 JARID2 IAH1 ITGA10 RIOX2 PLPPR3 SPATA20 ABCG1 CA12 AP3B1 IGF1R BMP7 CIDEC DGKD PLXND1 SRRM3 PARG ABLIM2 NEURL1B SLC25A29 TMEM59L ACTN4 CYTL1 IL6ST CPPED1 SMIM14 TMEFF1 SLC66A3 CSPG4 NCAN SAMD4A BCKDHB DTX1 BCL2 PDLIM7 PKIG TMEM237 DNAJC10 ESPN MAP3K5 RIMKLB ANKS1A KLHL21 NR2F2 SNCA PLEKHA4 SHISA2 DISP3 ANXA5 GNG2 KCNH3 IGF2BP3 FBLL1 ZSCAN1 ATP1A1 KCNG1 WIPI1 STT3B HK2 LMTK2 ABHD2 SFRP1 KIF1B BNC1 CMKLR1 KSR1 SKOR1 ATP8B2 RGMA BRINP2 SLC2A10 SRD5A1 STXBP1 CDH2 HAPLN1 GNAI1 HOXA6 GALNT18 PRRX1 DDR2 SHROOM3 PDLIM2 SLC38A10 LRP8 COMT KIF26A THRB EMID1 ZNF662 LHX4 ITPKC NUAK1 MAST1 PDGFRA FOXO3 ONECUT2 PLOD3 HOXC10 LRRC20 LHX9 IGDCC4 MAN1B1 TMEM204 PRMT8 ROM1 EPS8 AOX1 TRIM67 GAL3ST4 MBOAT2 GABRA5 CTTN LRRC4 CTSO SPARC PTPRR PKD1 PCOLCE UAP1 SERPINE1 SOX11 KIAA0930 NR6A1 MYBL1 HMGCLL1 IFITM10 DOC2B PDE7B C1GALT1 NENF EIF3E PPL CELSR2 MCTP2 C1QTNF1 TGFBR3 GALNT15 CRYBG3 ATF7 VIT ANGPTL7 KNDC1 CNTFR MATN2 IL31RA RAB37 RBP4 GRIK3 PTPN14 PRKCH ANO10 NKX2-2 ARHGEF10L EBF2 LMNB1 PPP1R17 JPT1 HSPB1 KCNQ2 PAK1 ARHGDIB TYK2 PSTPIP2 FBXW4 IDI1 WIPF1 FABP7 RXRG SHISA4 SLC6A6 POR CSNK1E WWC2 CLMP CELF1 SNX8 C1S CNNM1 ARHGAP31 SCN3B SCG3 RSPO2 ARHGEF16 PEG3 BARHL2 FDFT1 SRRM4 PLS3 PIPOX DDX43 SLC38A3 KLF7 PTPRA DLX1 DNAJA1 IL21R SYT17 LIMK1 OTX2 YWHAE RAD54B ZBTB38 AQP11 CACNB4 SH3PXD2A RANBP2 PLEKHA5 RWDD2B CNOT6 PFKP PLPP1 CCN6 PON3 TNFRSF11B SLC1A4 BCAT1 TACSTD2 VAX1 MMP15 TPM2 DIPK1B LTBR TFAP2A RYR1 H6PD LRATD2 MAP6 OTOF GLRB STRA6 ROS1 KCNN2 SOD3 ZNF469 GANAB GPR61 SYNPR TACR1 AGAP3 MAFF COL2A1 SVIP MBD4 CYFIP2 CDH20 SREBF2 COL6A2 ACTN1 RHPN1 CACNA1H S100A11 GLDN IFNGR1 FJX1 SGSM2 TIMP2 IGF2BP2 SRPX CPNE5 SPRED3 WFIKKN1 NUP93 TACC1 OLA1 SLC22A4 IL4R RPS6KL1 BMAL1 ELAVL4 PTER FGFRL1 PNMA1 ARHGEF28 IGFBP2 ITPRIPL2 MET MGAT3 KIAA1958 CDH10 TRPV4 KANK2 RBM24 GLS HAS3 CRISPLD2 CRABP1 TWSG1 NMI ZSWIM6 FMOD TMTC1 ZNF585A RUFY3 IGFBP6 SLC12A5 TNC SPOCD1 EVC2 LDAH CREB3L2 TFAP2B MICAL2 NNMT RHOD STEAP3 JAK2 DYSF MSH2 DENND2C DPPA4 ADAM15 SH3TC1 CDA BARX1 HSBP1L1 DAGLB CYP1B1 EDN1 CAPG SPTAN1 ZIC5 ANXA6 LPCAT1 LRRC2 CNDP2 MAPK8IP1 STOM YWHAH QKI AKAP8L C14orf132 WWP2 MAP7D2 ARSJ SDCCAG8 CTSB PMP22 NEK7 ASIC1 ARL6IP5 TNFRSF1A RFX4 SPNS2 WSB2 LTBP3 SOX12 ST3GAL1 SHISAL1 XAF1 SLC7A8 NCOR2 FZD3 HAND2 XPR1 DOCK5 ELN CILP2 WNK2 CADM4 CD302 MVP FBXO21 PIGU BAIAP2L1 SEZ6 NUDT5 KIAA1755 USP44 KCNK3 GSX1 PXN SIPA1L2 SLC9D1 RNH1 TMEM179 FXYD7 MN1 WDR47 HDAC1 CD40 PSIP1 PPP2R5E NUPR1 RGS12 MRGPRF USP53 THRAP3 LRRC40 ITGB5 KCNK5 SPECC1 B3GAT2 GLIPR1 GPSM2 ADAMTS14 ERAP2 GRIA2 NR2F1 ELL2 ATP10A MMP2 PDGFRB NFKBIZ GAA CPS1 PTPRF LRFN1 UNC13A GJA1 GSDMD PGM1 SSH3 ARK2C ZFPM1 SIX3 KCTD1 RND1 AFF1 KCNK10 RFPL2 PIWIL4 B2M BCL9 HSPG2 CELSR3 DIAPH1 PGRMC1 PMEPA1 NRP2 GPR176 ECM2 CTHRC1 CFAP144 MAPK8IP2 AZGP1 STRIP1 LCOR ARHGAP10 DUSP16 CD63 DUSP22 CRTAP TRH AXIN2 RAB3B CCL28 SERPINA5 RBPMS ZNF219 SKIC3 MTMR9 STMN3 NOVA1 CCDC167 MYLK TSPAN15 TMEM196 MFHAS1 OSBP2 NMNAT3 PODNL1 SNORC TBXA2R HOPX PRSS12 PLBD1 FAM114A1 TRPC3 CMTM4 COL5A1 ECPAS DPP4 TRIM47 LRRK1 SND1 JPH3 FRMD6 B3GAT1 NBR1 CFD ANKRD13B COL16A1 CCN4 SLC10A4 JCAD SPPL3 SELENOM BACE2 C1orf21 TRIM29 ZSCAN18 SLC17A6 DUSP1 SOX9 RHBDL3 TBC1D1 ZNFX1 APOL6 FUT9 LYPD6 TMEM163 APPL2 PTPRZ1 NPR2 C1QL1 PAK2 BAG3 SPRN RPH3A GAS2L3 EBF3 CACNA2D2 ADIRF ARHGEF19 DUSP15 DIO2 FBN1 HOGA1 SLAIN1 RALGPS1 PDZD7 BBC3 NMRK1 MRC2 AOC2 S100A13 KCNN4 SAMD9L MBNL2 UGGT2 CD9 TRAF3IP2 GNS NPR3 GTF2E2 TLX3 SCARB2 USP7 MLPH COG6 ABCA6 NR1D2 EPHA7 ENDOD1 GFRA2 SLC2A6 DOK4 LMTK3 TBX2 HOXA11 ZBED3 GASK1A AHNAK CD109 COL4A1 MEIS2 TSPAN14 EFEMP2 CORO6 CHRNA3 GXYLT2 VGLL4 PDLIM4 CTSA HTRA3 MR1 FRAS1 HOXA13 ELFN1 UBE2O SNRPN CLEC3A AXL RNF217 SNCAIP ASPH IRX1 ADGRB2 PDGFRL CDHR1 COXFA4L2 EHBP1L1 CACNA1G RSBN1 CAT KIAA1549 BCL11A DTNA HTT CD59 CPXM1 DCDC2 PGAP1 TMEM170A CIB1 ST8SIA3 CARMIL1 SCRT2 IL17RC ANGPTL5 NID1 FGFBP2 C1R MYEF2 FEZF1 SYT8 DENND1C MYL12A PLD1 VRK2 EPHB2 ARID5B H3-3B SNED1 BZW2 SRC TRIM71 MPP2 RHOBTB2 ZDHHC17 GALNT6 RAB7A FURIN KAZALD1 LINGO3 MAPRE2 MADD ALDH1L2 GDF6 POGLUT3 SRGAP3 RGS2 BICC1 DPF1 TRIM38 COL3A1 KIF5C RANBP3L SH3GL1 PRKAR1B WIPF3 SP9 MASP1 GPRIN2 CSRP1 PNMA2 AKIRIN2 GADD45G HSD17B8 WDR1 MPZL1 GAS2 ARSB RALGDS RNPS1 JDP2 OLFM3 COBLL1 CBX2 F2R CREB3L1 UST RAB6B ZCCHC24 P3H2 H2BC12 RNF175 STAB1 LAMC1 STT3A MPHOSPH6 EVA1C MEF2A PDK4 SMARCA4 FAM131C PGAM2 TMEM132A COL28A1 ANK1 RAP1GAP SLC29A1 STAT6 SRSF7 SGMS2 LTBP2 WDR86 SVIL PROM1 HOXB8 STMN1 ANKRD18B NAT14 ARAP1 EPCIP BACE1 EVI2A TAMALIN SLC44A2 SLITRK6 CDH19 PLEKHA6 APBB2 B4GALT7 MEX3A HYDIN KLF9 BICDL1 WWTR1 SHANK3 ELOVL2 TPD52L2 SOD2 NINJ2 KCTD2 DCTD RBM43 PDLIM5 GRK3 NIBAN2 MED15 BAZ2B FOSL2 INSM1 FAM174B RXRA OLIG3 PRG4 RIMBP2 CDK5R1 MAN2A1 RHOQ NXN RBFOX2 EMX2 TP53I11 GCA RCAN2 FBXO17 CDKN1C NFATC1 PTPN22 FAM222A SMCO4 IRF2 FAM13C PBX3 ICMT PERP TTC9 MDFIC NFKBIA CDK18 FBXO32 TGFBR2 COL12A1 ATP13A2 FEV CFAP45 SPAG9 HSP90AA1 BBOX1 FNDC3B NETO2 ADAMTSL3 SLC7A14 PLA2G4A ARNT2 TTC7A YAP1 ISLR2 PRTG MARCHF9 HSPA2 CPNE2 SLC67A1 HOXA7 CDC50B PAPSS2 SKI FAM184A NLRP1 ANKRD35 CYRIB FKBP10 KIRREL1 CALB1 NFIL3 ADGRG1 YWHAG SSC5D CBX4 HMX3 MEX3D RTN1 RASGRF1 SORBS3 CRB1 FAM169A NSD2 TUBB NT5DC1 HTRA1 RGS10 NAALADL1 TNFAIP8 CCDC69 STMN2 C2orf72 TANK ELAPOR2 NANOS1 SDC4 ASS1 MAP4 TNS3 UBE2N NOTCH1 AFAP1 EFNA2 EDEM2 CCDC9B VGF SMARCD2 RECK SCRG1 ADSS1 MELTF ARHGAP33 TBC1D14 CCDC88C FAM171A1 SP100 SCD5 NHLH2 REEP1 LANCL2 SEC14L2 KIF21B PRIMA1 NLK TRAM1 CLIC4 HHIPL2 PDIA2 DICER1 RBMS1 LMTK1 GFPT2 MKRN3 DPYSL2 FNDC5 OSBPL10 ERG TGFBI EPAS1 ACAN NRSN1 KCNK9 CHKA EPS8L2 SH3RF2 ELFN2 EML4 FKBP5 SEMA3F SLC49A3 EGFLAM LUZP1 VSIR ATG4B A2M DDAH2 TMCC1 VSTM2L ATP1A2 RNF157 SOX13 RAD54L2 IFT81 HOXC9 NECTIN3 CAVIN3 LBH FAM107B FES SGPL1 NAGLU HSF2 GBP1 KCNE4 TOR1AIP1 TXNRD2 MYOF STK33 OTX1 PELI2 GALM ZNF385B SHROOM1 TPST1 CAV1 STAT5A PRELP SLC43A2 SLC29A2 PTPN11 HHIPL1 VAMP5 SP8 FBRSL1 CHRNA4 ALOX15B DCN ADD2 NHSL1 EEF2 PACS2 PDZRN3 MEF2C SH3GLB2 B3GNT7 B4GALNT1 CTBP2 MT1E ITPR3 NEUROD1 WIF1 CHD7 LONRF2 UBAC2 GNAO1 SLC35D1 E2F5 SELENOP COL14A1 SAV1 C2CD4C PABPC4 FN1 C6orf89 DOK5 PDGFB SLC39A14 TRIM36 PHLDB1 TMEM169 GALNT9 WDR82 NDUFS2 MIER1 ATL2 SEL1L3 VAMP2 SH3BP4 KANSL1L KRT18 PRR5L RIPOR3 VANGL2 DLC1 ZC3HAV1 GNG8 PSD4 SCIN TM7SF2 PAK6 RTN4R ATP8B1 LGALS3 SYNE3 DPYSL3 DAB2 NFATC4 RSF1 VCAM1 GAP43 CABLES1 C1QTNF8 PIK3R1 REEP3 STK38L FOXA1 MIOS IFIT3 TLN1 BEGAIN HOXA5 LDLRAD4 RAMP1 MAT2B SLC17A9 LPAR1 AZI2 AKAP13 MAPK8 HOXA10 FSTL1 CYP27A1 PPP1R21 CLU GBE1 FOXM1 CELF4 ABHD4 TRADD SMOC2 STEAP1B TMPO GPRIN3 SSPN AP1S2 OAF SBSPON HMGCS1 SET B4GALT5 HMGN1 ITGA11 ANKRD9 STUM EGFR CSRNP3 CA14 HOXC8 RASSF2 EVC KLHDC8A NFE2L2 MCAM RGL3 COL4A2 RADIL KLHL29 NIPAL2 ITPK1 OLIG1 PRRT4 DOK1 PDCD6IP GATA2 DSE TNFAIP3 SMOC1 ACCS MMP7 NPAS2 RRBP1 CACNG4 COL23A1 ILF3 AEBP1 LMO3 GSX2 SSR1 MAP7D3 ABHD14B IL16 P4HB AFDN ECHDC3 TDRD9 SHANK1 FAM181A PCBP4 ATL3 PRUNE2 HMOX1 ST8SIA1 NRARP FREM1 HOXC11 SPSB1 NEDD4L OPRM1 SLC12A2 RGS20 MCF2L ZNF254 ST3GAL4 HSD11B1 JAK1 DLK2 CCND2 HRH1 LGALS3BP CTIF SERPING1 CDH1 ARHGAP12 NKX3-1 GEMIN5 ADAMTS2 EXTL3 FMNL3 SSR3 TRIM4 SMARCC1 EVA1A PTK2B RPRM RNF207 TTYH1 PLXNC1 DNM1L CCDC112 BRAF TAL1 HOXC4 LRP1 CAMK4 RAB3GAP1 FBLN2 ERMAP PITX1 UCHL1 RUNDC3A ELK3 NT5M CNGA3 USP3 PHOX2B APCDD1L PDE7A ANKRD28 ADD3 GLO1 MFGE8 TSPAN18 EDEM3 CAVIN1 BOC LAMB2 DAP LIMS1 NES AP1AR LDLRAD2 ACVR1 NOTCH2 PCDH7 WNT7B FDPS DCBLD1 FAM81A LHFPL4 TBCD PLCD1 CAMSAP1 PHACTR3 TMEM88 SLC25A25 PDGFC SCG5 TLE3 ENAH LBR MYCBPAP TNS1 PLEKHG1 TNS2 ZNF710 LRP10 MTSS1 CMIP PARD6B PPP1R3C HSPB8 DUSP26 DAAM1 CILP SNX2 NR1D1 HSPB6 CST3 ITGA5 NID2 LRRC10B ADPRHL1 GAS7 GABRB3 MAP1B PSAP RARG SYNJ2 SLC39A13 STK32C CACNG2 C1QTNF7 SERPINE2 RCBTB1 OAZ2 MMP24 HTR2A KDM3B CRYAB ALPK1 TRPC4 RHOBTB3 TTLL7 HMGA1 CCN1 ANXA2 VSNL1 TPM1 CLTCL1 SCHIP1 SFRP2 GDAP1 FHIP1A TRAF1 CHD5 GREB1 TMEM151B LMX1B LHFPL6 SP110 TSC22D4 S100A6 IRAK3 LRRC4B ADGRB1 ACTN2 SERPINB1 PPP1R3B SST PCCA CNIH2 COL5A3 KIF16B PHF14 ENPP1 APBB1 PTP4A3 CDC42SE2 SPRY1 PLCB2 ADAMTSL4 SSTR2 ATP1B1 SGSM1 SMARCA2 FEZ1 CDH6 PHF21A CCNF ATP9A SRPX2 SALL2 CAV2 NEDD4 CCNJL B4GALNT4 UNC80 SPTBN4 CHRNB4 LZTS3 LIN28B TCEA3 GALNT16 CCDC152 SLC22A23 LAMA3 SCARA3 RAB2A ANKRD46 LOX GPR37 DEPP1 ARHGEF1 RAB9A CTDSPL SHF MYO1C ATP8A1 STAC CRLF1 B4GALNT3 THY1 IL1R1 BCL6 GPC2 SDC3 TSPO TIPARP TBX1 STRN4 CDH11 RNF182 RNF220 N4BP3 HEY1 GLMP MYH10 SCNN1A SLC39A4 STRADB VOPP1 DNMT3A PYGL KIF13A PNPLA3 EEF2K HOXB3 SYT3 ZCCHC12 CLINT1 DYRK1A TMEM200B SGMS1 URB1 CHI3L1 TCF7L1 PHACTR2 CXXC4 TSPAN13 VPS53 JADE2 TAGLN3 ZFHX3 PHF19 FNDC1 ZBTB16 MYO1D GNG7 ZNF860 COTL1 MYOT FUT3 SHB ANXA11 GPRC5C STARD13 ITIH6 CGNL1 SFI1 GNPNAT1 MCOLN2 PCSK6 S100A16 ENO2 NEXN FNIP2 SLC40A1 PCDHB2 ABCC9 DIO3 AP3S1 ARPP21 SOX21 EDIL3 TMT1A CHGA ABCA1 LNPEP MACROH2A1 DISP2 EPB41L2 CCDC80 STX2 ADGRG6 CHURC1 C11orf24 TIPE3 CHADL RBM11 CASD1 SYCP2L CNOT12 PABPN1 SHC3 MTA1 DDC CD151 EMP1 NFAT5 ABRAXAS1 KCNN3 CALHM2 BMPER EPHA10 RUNX1T1 FBXO2 DCUN1D3 NET1 VAT1L C5orf15 PMM2 CLIC3 SLC12A7 SLC1A3 EML6 DDR1 TMBIM1 ADCY8 LSP1 GALNT10 GPX3 STX1B MT1M ARL4C KIF1A COMP EXT2 HIPK2 MAP3K7CL TXLNB LHFPL2 ASIC4 PHF11 F2RL1 LZTS1 ADI1 CPM GNG12 PPP1R14A SOX2 TSPAN11 FYCO1 FAM135A SGCA NFASC TRIM25 MMP11 FZD7 CNIH3 PTGER2 ANO5 SYT11 IHO1 TMEM132E NLGN2 EFR3A YPEL1 TBC1D24 ELF1 NFE2L3 KDM2B TOX BATF ANKH FAM241B SH2B2 SH2D3C JPH4 PGPEP1 PXDN GLRX DOCK9 IGF2BP1 C2CD5 PPP1R16B ATP6V0A1 ZBTB46 DPF3 BLCAP LATS2 ZIC4 BCAN ZNF423 CPEB3 ABCC3 BRD1 OLFML3 NAV1 ADCYAP1 CHSY3 DLX2 FUT4 CAMKV FAM50B FAM120A ITGA1 MGP ZBTB47 NARF VDR CARD6 CTSD CELF5 MVB12B ZIC1 ZFTA PRKAR2B PFKM HSD17B4 CKB SH2D5 MLC1 BACH2 EGFL7 NUDT3 NMU CXCR4 ANKRD29 OSBPL5 TMEM100 CAMK2N1 FAT1 MBTPS1 SPOCK2 UAP1L1 SEMA3C CTDSP1 RFTN2 SERPINA1 GREM1 ISL1 MYB LDLRAP1 CRABP2 FAIM2 C1QTNF4 FGFR1 NDRG1 PHYHIPL TGFB2 ZNRF1 SLC38A4 TMEM121B RIPK1 CPLX2 ATP1A3 ERGIC1 SCN1A PANK1 TAP1 MGLL GCNT2 CELF2 PBX1 RAB11FIP5 CTNNBIP1 PDE4DIP TET3 TNRC6C CNGB1 APOD ACOT7 PLCE1 SPRY4 ACSBG1 MGAT4A ABI3BP CERS4 MAPKAPK5 CCN5 HS6ST1 SLC25A45 TUBB3 SOX1 STK17B SEMA6B DLX6 EXD3 JADE1 LOXL2 LRRN1 CHCHD6 ITGA6 DPYSL5 ENC1 FBN3 BMP1 CDC73 TRPV2 ST6GAL1 DNAJC3 PSME4 LGR5 ARHGEF6 SUPT16H PLCH2 ANGPTL1 TNPO2 ZNF106 ANGPT1 SERAC1 PGD CORO2B CASZ1 PLP1 FLNB GSN CSGALNACT1 CFLAR LRPPRC RHBDD1 ELMOD1 LFNG SLC25A37 UGP2 RBM38 SALL3 KCND3 RCL1 MCOLN3 HES4 ST8SIA4 TBC1D20 OMD EHD2 ATP2B4 AP2M1 ING2 CFH
Column: 13148_2024_1759_MOESM3_ESM.xlsx-Supp_Table_S2_DECpG-Unnamed_10

Genes (20): CCN1 MXRA8 CCN2 P4HA2 FMOD COL3A1 COL1A2 WWP2 COL2A1 DCN COL5A1 XYLT1 AEBP1 COL5A2 CLU CCDC80 COL16A1 SCRG1 GSN NET1
Column: 13148_2024_1759_MOESM6_ESM.xlsx-Supp_Table_S5_N21-Unnamed_9

Genes (21): XYLT1 COL1A2 SCRG1 COL5A2 P4HA2 CCN2 CLU GSN WWP2 CCDC80 COL5A1 COL2A1 FMOD COL16A1 NET1 DCN COL3A1 CCN1 MXRA8 SOD2 AEBP1
Column: 13148_2024_1759_MOESM6_ESM.xlsx-Supp_Table_S5_N21-Unnamed_10

Genes (99): HOXC4 MT2A CXXC4 S100A6 QNG1 SEMA5B RFPL2 NIPAL2 HOXA11 CRLF1 TSPAN15 GBP2 SLC7A8 CTSK PIWIL4 GALNT15 CAMK4 ARVCF FAM180A SSC5D FAP CD302 NR2F1 SUSD5 CCDC88C C1QTNF8 CHI3L1 ADIRF PDGFRA RHBDL3 NT5E KIF1A HOXD8 PDGFRL CSRNP3 FGFBP2 BICDL1 FJX1 LRP2 EPAS1 CLEC3A CRABP2 TDRD9 SLC35F2 ROS1 CNIH2 FABP4 PHETA2 NPR3 TMT1A FOXJ1 NKX2-2 NAALADL1 GREM1 TNFRSF11B GPX3 TNFAIP6 CCN5 KLF9 CPNE5 PROCR APOL6 ANXA4 ITGA10 LTBR SST PLEKHA6 ITGA5 SH3TC1 ENPP1 PCOLCE DTX4 SLC7A14 SERPINA5 SNORC TMEM100 VIT SNAI2 HOXC8 WNT7B OLFML3 COMP IL1R1 RADIL CRB2 COX7A1 IGFBP6 SRGN LHFPL4 SLPI TGFBI HRCT1 ABCA6 MMP7 SIX2 ARHGDIB PLBD1 DPT TLR6
Column: 13148_2024_1759_MOESM7_ESM.xlsx-Supp_Table_S6_Setpoints-Unnamed_7

Genes (185): TSPAN15 CMKLR1 GBP2 SRGN MGP SCN1A FABP4 SALL1 CCDC88C HOXC4 PDGFRL SLC7A14 CCN4 MT2A APOD MCTP2 NNMT CXXC4 SSC5D CES1 TNFRSF11B TMTC4 HEY1 CFH FAP CSRNP3 NIPAL2 CIDEC LHFPL4 SNORC VIT S100A6 HOXC8 SH3D19 TGFBI HSD11B1 FGFBP2 CCN5 BICDL1 ENG STEAP3 LPAR1 CBX2 FAM180A SAMD9L GATA3 GGTA1 FOXJ1 PYGL PROCR OLFML3 ITGA5 EPAS1 PHETA2 APOL6 HOXA11 ANGPTL7 DTX4 ANGPTL5 C1QTNF7 ITGA10 IL21R CPNE5 RADIL C5AR2 SERPINA5 IGFBP6 OSMR HOXD8 OSR2 FJX1 GALNT15 NPR3 KLF9 CCN6 SLC14A1 GPNMB IL1R1 SEMA5B MMP7 ZNF385B ADIRF TMEM100 PIWIL4 ELAPOR2 PLBD1 LGALS3BP CD302 RFPL2 KIF1A CYFIP2 PLA2G2A SLC35F2 CPLX2 SST ABCA6 DTNA TDRD9 CRABP2 ADGRG6 SNAI2 ANKRD35 NT5E GPC2 ENPP1 PRELP PDGFRA CADM1 CLIC3 CP NEDD4L PRG4 CRLF1 CHI3L2 ROS1 PCOLCE NR2F1 CNIH2 LTBR SIX2 C1R PCDH7 ACAN QNG1 CLEC3A ANXA4 PLP1 DDR1 LGALS3 CCDC184 LRP2 SPAG6 NUPR1 RBM24 HTR2A RHBDL3 ABCC3 C1QTNF8 SCARA3 TLR6 HOXC6 KIAA0040 SERPINA1 SLC17A9 ARVCF SH3TC1 PLEKHA6 CAMK4 TIMP4 CHI3L1 NKX2-2 ADAMTSL4 OMD WNK2 NAALADL1 CRB2 SLPI GPX3 CDKN2C PTPN22 RAP1GAP CTSK SLC38A4 CHAD PAPSS2 COX7A1 PODNL1 EVI2A TMT1A GREM1 MR1 DPT NFKBIZ ARHGDIB DIO2 TMEM204 COMP TMBIM1 TNFAIP6 HAND2 SUSD5 HRCT1 SLC7A8 CTHRC1 WNT7B
Column: 13148_2024_1759_MOESM7_ESM.xlsx-Supp_Table_S6_Setpoints-Unnamed_9

Genes (186): MR1 CRB2 MCTP2 VIT SLC17A9 FABP4 CIDEC ADIRF ADGRG6 NEDD4L TMT1A DPT PTPN22 PCDH7 PIWIL4 SH3TC1 NPR3 TMEM204 NT5E TMBIM1 GALNT15 TMTC4 HAND2 HOXD8 LGALS3 HOXA11 HEY1 SLPI MGP FAP CNIH2 ANKRD35 SERPINA1 OSMR PYGL SSC5D PDGFRL GBP2 DDR1 LGALS3BP CHAD C1R ABCA6 PAK6 NAALADL1 PRELP OSR2 HOXC6 RBM24 LTBR CCDC184 DTX4 SLC35F2 ANGPTL5 SIX2 SCN1A PLA2G2A CLEC3A ANXA4 STEAP3 TGFBI C1QTNF7 CYFIP2 SNORC KIF1A CD302 TNFRSF11B CPNE5 CES1 PROCR MT2A SLC7A14 HTR2A CBX2 NIPAL2 WNT7B SLC38A4 COMP ANGPTL7 ARHGDIB PCOLCE ELAPOR2 SEMA5B RADIL GATA3 ENPP1 C1QTNF8 APOD SALL1 GPX3 CCN5 EPAS1 CHI3L1 CSRNP3 PRG4 LHFPL4 CXXC4 C5AR2 COX7A1 ROS1 CAMK4 BICDL1 NUPR1 CCN6 CDKN2C FJX1 TLR6 MMP7 RAP1GAP NR2F1 RHBDL3 CRLF1 HOXC8 PODNL1 TMEM100 ACAN FGFBP2 SCARA3 IL1R1 ITGA10 GGTA1 PAPSS2 CPLX2 ZNF385B TDRD9 CMKLR1 SNAI2 NFKBIZ EVI2A HRCT1 CFH DIO2 SERPINA5 ABCC3 SLC7A8 TIMP4 LPAR1 SLC14A1 CHI3L2 NNMT GPC2 PLP1 HOXC4 KLF9 HSD11B1 SPAG6 DTNA OMD GPNMB PLBD1 SH3D19 S100A6 OLFML3 CCDC88C WNK2 IGFBP6 TNFAIP6 ADAMTSL4 FAM180A CTHRC1 PDGFRA CADM1 LRP2 APOL6 CRABP2 SUSD5 PHETA2 IL21R GREM1 CTSK QNG1 ENG PLEKHA6 RFPL2 SRGN ITGA5 TSPAN15 CP SST CCN4 SAMD9L NKX2-2 CLIC3 ARVCF FOXJ1 KIAA0040
Column: 13148_2024_1759_MOESM7_ESM.xlsx-Supp_Table_S6_Setpoints-Unnamed_10

Paper: PMC11481477 (part 2 of 2)
